Source: Rummagene, which extracts columns of genes from supplementary tables. Genes are given as human symbols even where the study used another organism, and not in the table's order.

Genes (90): ADAMDEC1, AIM2, ATP6V0A4, AURKA, BANK1, BLK, BTLA, CCL18, CCNE2, CCR7, CCR8, CD19, CD2, CD38, CD3G, CD79A, CD96, CENPE, CENPI, CLEC4C, CTLA4, CTNND2, CXCL10, CXCL11, CXCL13, CXCL9, DNAJC5B, E2F8, EOMES, FCRL3, FCRL5, FCRLA, FSBP, GBP5, GLDC, GPR171, GPR174, GSDMB, GZMB, GZMK, HOXC11, HOXC12, HOXC13, ICOS, IDO1, IKZF3, IL7R, INAVA, ITK, KIF14, KLRK1, LAMP3, LAX1, LYZ, MCM10, MS4A1, MYBL1, MYBL2, NCOA3, P2RY10, PAX5, PEG10, PLA2G2D, PLA2G7, PLCH1, POU2AF1, PRAME, PSCA, PYHIN1, SAMD3, SCML4, SELL, SH2D1A, SIRPG, SIX1, SLAMF6, SLAMF7, SP140, SPAG5, SPDYC, SYCP2, TCL1A, TIGIT, TMPRSS4, TOP2A, TRAT1, UBD, UBE2C, VSTM2A, ZBED2
Column: 12672_2025_4370_MOESM2_ESM.xlsx-SupplementaryTable8-Unnamed_1

Genes (34): AK5, AQP5, CAPN8, CARTPT, CHAD, CHGB, CYP4X1, CYP4Z1, DIRAS3, DLX2, FCGBP, FGF10, GAD1, GHRH, LACRT, LRP2, LTF, NEK10, PDZK1IP1, PEBP4, PHGR1, PIP, SCGB1D2, SCGB2A2, SCGB3A1, SERPINA11, SLC1A1, SLC7A4, SPAG6, TCN1, TFF1, VIPR2, VWA2, ZNF385B
Column: 12672_2025_4370_MOESM2_ESM.xlsx-SupplementaryTable8-Unnamed_7

Genes (305): ABCA12, ABCB1, ABCC11, ABCC2, ABCC6, ABI3BP, ACE2, ACKR1, ACKR2, ACOX2, ACP3, ADAMDEC1, ADGRG5, ADGRV1, ADH1B, ADH1C, AFF3, AGR2, AKR1B10, AKR1B15, ALDH3B2, ALOX15, ALOX15B, ANKRD30A, APOD, AQP7, AR, ARHGAP40, ARHGEF38, ASCL2, ATP13A4, ATP13A5, ATP2C2, ATP8A1, B4GALNT2, BANK1, BCAS1, BLK, BPIFB2, BRINP3, BTLA, C16orf54, C2CD4A, C2CD4B, C2orf72, C4A, C4B, C7, C9orf152, CAMP, CAPN13, CASP10, CASP14, CATSPERB, CBFA2T3, CCDC160, CCL19, CCL21, CCR2, CCR4, CCR7, CD19, CD2, CD22, CD27, CD38, CD3D, CD3E, CD3G, CD40LG, CD5, CD52, CD69, CD79A, CD8A, CD96, CEACAM5, CEACAM6, CHIT1, CLCA2, CLDN8, CLEC17A, CLEC4C, CNTNAP2, CR2, CRISP3, CRYM, CUX2, CXCL13, CXCL17, CXCL9, CXCR3, CYP4B1, CYP4Z1, DCD, DHRS2, DHRS9, DNASE1L3, DUSP4, EAF2, ENPP3, EOMES, EPGN, ERBB2, FA2H, FABP6, FAIM2, FAM177B, FCER2, FCMR, FCN2, FCRL1, FCRL2, FCRL3, FCRL5, FCRLA, FGB, FGFR4, FGG, FLT3, FMO5, FOXA1, FUT3, GATA2, GJB1, GLYATL1, GLYATL2, GNA14, GNMT, GP1BA, GPR160, GPR171, GPR174, GZMA, GZMB, GZMK, HGD, HMGCS2, HPD, HPGD, HPX, ICOS, IGLL5, IKZF1, IKZF3, INPP4B, IPCEF1, IQGAP2, IRF4, ITGAL, ITK, IYD, JAKMIP1, JCHAIN, KCNA3, KLHDC7A, KLHL6, KLRC4, KLRK1, KMO, KYNU, LAX1, LBP, LGALS2, LILRA4, LRG1, LRRC31, LY9, MAB21L4, MAPK10, MLPH, MMRN1, MOGAT2, MPV17L, MS4A1, MSMB, MUCL1, MZB1, NCOA3, NCR3, NIBAN3, NKX2-2, NLRC3, NOSTRIN, NUGGC, ORM1, ORM2, P2RY10, P2RY8, PADI3, PARP15, PARP8, PATL2, PAX5, PGC, PI16, PIGR, PIP, PLA2G2A, PLA2G2D, PLA2G4F, PLAAT2, PLAC8, PLIN1, PNLIPRP3, PNMT, PNOC, POF1B, POU2AF1, PPP1R16B, PRKCB, PRR15, PTGDS, PTK6, PYHIN1, RAB37, REEP6, RET, RGL4, RHOH, RIPOR2, RND1, RORC, S100A7, S100A7A, S100A8, S100A9, SACK1A, SAMD3, SCARA5, SCGB2A2, SCML4, SDR16C5, SELL, SELP, SERHL2, SH2D1A, SIDT1, SIRPG, SLA2, SLAMF1, SLAMF6, SLAMF7, SLC25A18, SLC44A4, SLC44A5, SLC9A2, SMPD3, SP140, SPDEF, SPINK8, SPN, SPTSSB, SRPK3, ST6GALNAC1, STAP1, STEAP4, SULT1C2, SULT1C3, SULT2B1, TCL1A, TDRD1, TENT5C, TESPA1, TFAP2B, TFF3, THEMIS, THRSP, TIFAB, TIGIT, TIMD4, TLR10, TMC5, TMEM156, TMEM45B, TMEM63C, TMEM86A, TMPRSS4, TNFRSF13B, TNFRSF17, TNIP3, TOX3, TRAT1, TRIL, TRPV6, TSPAN1, TSPAN8, TTC36, TTC6, TXK, UBASH3A, UGT2B11, UGT2B28, VAV3, VPREB3, VSTM2L, XCR1, XDH, ZAP70, ZBP1, ZBTB16, ZNF486, ZNF737, ZNF831, ZP2
Column: 12672_2025_4370_MOESM2_ESM.xlsx-SupplementaryTable9-Unnamed_1

Genes (143): AARD, ACTG2, ANXA8, ANXA8L1, AQP5, ARL9, ART3, ATP6V1B1, BPI, C10orf90, C5orf46, C6orf15, CA6, CCKBR, CDH19, CHRM3, CIART, CITED4, COL11A2, COL22A1, COL2A1, COL9A1, COL9A3, CRABP1, CRHR1, CRISPLD1, CRYAB, CSN3, CT83, CXCL5, DLGAP1, DLX5, DLX6, DSC3, DSG1, DSG3, ELF5, EN1, EPHB3, EPHX4, EXTL1, FDCSP, FERMT1, FOLR1, FOXC1, FZD9, GABRP, GAL, GFRA3, GPRIN2, HACD1, HORMAD1, HRCT1, ID4, IRX1, KCNK5, KIF1A, KLK10, KLK11, KLK14, KLK5, KLK6, KLK7, KLK8, KRT14, KRT16, KRT17, KRT23, KRT5, KRT6A, KRT6B, KRT81, KRT83, KRTCAP3, LEMD1, LOXL4, LRFN4, MAGED4, MAPK15, MAPK4, MDFI, MELTF, MFGE8, MFSD6L, MIA, MMP7, MSI1, MSLN, MT1H, NCMAP, NKX2-5, NRTN, OBP2B, OCA2, ODAM, OSR1, PCSK1N, PKP1, PLEKHB1, PLP1, PRAME, PRTFDC1, PTPRZ1, PTX3, RASGEF1C, REEP2, RGMA, ROPN1, ROPN1B, S100A1, S100A2, S100B, SCHIP1, SCRG1, SCUBE3, SERPINA3, SERPINB2, SERPINB5, SERPINB7, SFRP1, SHC4, SIX3, SLC60A1, SMO, SNORC, SOSTDC1, SOX10, SOX8, STAC, TAFA3, TFCP2L1, TLX1, TMEM158, TMPRSS3, TMPRSS5, TTYH1, UCHL1, UGT8, VANGL2, VGLL1, VXN, WNK2, ZIC1
Column: 12672_2025_4370_MOESM2_ESM.xlsx-SupplementaryTable9-Unnamed_7

Paper: PMC12847612
